Gene lists read by software from the paper's tables and supplementary files (Rummagene). Names were converted to human gene symbols, whatever the organism studied; row order is not kept.

Genes (1088): AARS1, ABCA3, ABCC3, ABHD14A-ACY1, ABHD16B, ABHD4, ABLIM2, ABLIM3, ADAP1, ADGRE2, ADGRE3, ADGRE5, ADM2, ADORA2A, ADRA1B, ADRB2, ADTRP, AFF3, AGR2, AHNAK2, AIFM2, AIMP2, AJUBA, AKNA, AKNAD1, AKR1A1, AKR1B1, AKR1B10, AKR1C1, ALDH1A2, ALDH1L2, ALDH3B1, ALG2, ALKBH7, ALOXE3, ALPK2, ALS2CL, AMDHD1, AMIGO3, AMPD3, ANGPT4, ANGPTL4, ANKFN1, ANKRD22, ANKRD24, ANKRD29, ANO10, AOC2, AOX1, APOBEC3G, APOL2, APOL3, APOL6, ARC, ARFGEF3, ARHGAP29, ARHGAP30, ARHGAP9, ARHGEF2, ARID5A, ARMC9, ARMH1, ARRDC4, ARSG, ASNS, ASPHD1, ASS1, ATF3, ATF4, ATG101, ATP1B1, ATP6V0B, ATP6V1C2, ATP6V1E2, AZIN2, B3GALT5, B4GALT1, B4GALT7, B9D1, BATF2, BBC3, BBLN, BBOF1, BCAT1, BCL11A, BEST1, BEST4, BET1, BEX2, BEX4, BHLHA15, BHLHE41, BICDL1, BIRC3, BLVRB, BMAL1, BMERB1, BMP2, BOLA2, BOLA2B, BOLA3, BRI3, BTC, BTG1, C11orf24, C11orf68, C12orf57, C18orf32, C1GALT1, C1orf50, C2CD4A, C9orf43, CABLES1, CACNA1H, CAMTA2, CARS1, CASZ1, CATIP, CATSPER1, CATSPERG, CATSPERH, CATSPERQ, CBS, CCDC159, CCDC17, CCDC191, CCDC30, CCDC33, CCDC62, CCDC71L, CCDC81, CCL2, CCL20, CCL5, CCN1, CCPG1, CD163L1, CD55, CD70, CDC34, CDC42EP2, CDH13, CDH15, CDK2AP2, CDK5R2, CDKN1A, CDNF, CEBPB, CEBPD, CEBPG, CECR2, CELF6, CENPS-CORT, CETN2, CFAP107, CFAP157, CFAP161, CFAP263, CFAP298-TCP10L, CFAP300, CFAP36, CFAP45, CFAP96, CH25H, CHAC1, CHCHD4, CHD9NB, CHMP4A, CHPF, CIMAP1B, CIMIP2B, CIMIP2C, CITED1, CKMT2, CLBA1, CLCF1, CLDN1, CLDN4, CLGN, CLIC5, CLN8, CLTRN, CLU, CMKLR2, CMPK2, CNGA4, CNIH1, CNKSR1, CNOT10, CNTD1, CNTNAP2, COL15A1, COL6A2, COMMD3, COMT, COPZ2, COX7A2L, COXFA4L2, CPA4, CPAMD8, CPLANE2, CPNE7, CRELD2, CREM, CRYAB, CRYBA2, CSMD2, CSRNP1, CST7, CSTA, CTH, CTSD, CTU1, CTXN1, CXCL1, CXCL3, CXCL8, CYP19A1, CYP1A1, CYP1B1, CYP27B1, CYP2R1, CYP4F11, CYP51A1, CYSRT1, CYSTM1, DAD1, DAW1, DDIT3, DDIT4, DDX49, DDX60, DEDD2, DERL2, DERL3, DGKD, DGKG, DGKI, DHCR7, DHRS2, DHX58, DLEC1, DLX2, DMGDH, DMTN, DNAAF3, DNAAF8, DNAH5, DNAI4, DNAJB9, DNAJC1, DNAJC10, DNAJC12, DNAJC25, DNER, DNPEP, DOCK11, DPAGT1, DRAM1, DRC1, DRC8, DRC9, DUS4L, DUSP8, DYSF, EBI3, ECE2, EDEM1, EDF1, EEF1A2, EEF1E1, EFCAB6, EID3, EIF1, EIF1B, EIF2S2, EIF4EBP1, ELF3, EML5, EN2, ENO4, EPHX1, EPSTI1, EREG, ERICH2, ERLEC1, ERN1, ERO1B, ESAM, ESRRA, ETFBKMT, EXOC3L1, F2RL3, F3, F8A3, FADS3, FAM167A, FAM174A, FAM20A, FAM219A, FAM227A, FAM47E-STBD1, FANK1, FBLIM1, FBLN2, FBXO10, FBXO16, FHL2, FICD, FILIP1, FITM1, FKBP11, FKBP2, FLRT1, FLRT2, FLYWCH1, FMOD, FNDC4, FOXC1, FOXC2, FOXF1, FOXH1, FOXL1, FSTL3, FTH1, FTL, FTSJ1, FUT1, FUT2, GABARAPL1, GABRG1, GABRR2, GADD45A, GADD45B, GALNT12, GARIN5A, GARS1, GATA3, GATA6, GBE1, GCA, GCH1, GCKR, GCLM, GCNA, GDF15, GFI1B, GFPT1, GFPT2, GFRA3, GGT1, GHITM, GIPC2, GJD3, GLIPR1L2, GLIS2, GLRX, GLRX2, GMPPA, GNG4, GOT1, GPC1, GPR108, GPR176, GPR179, GPT2, GRB10, GSDMB, GSDME, GTPBP2, H2BC26, H4C15, HAX1, HCLS1, HDAC9, HEBP2, HECW1, HEMK1, HERPUD1, HES7, HHIPL1, HID1, HIF1A, HINT2, HKDC1, HLCS, HM13, HMGA2, HMGCS1, HOXB9, HOXD12, HPCAL1, HRCT1, HSD17B7, HSF4, HSP90B1, HSPA13, HSPA5, HSPA9, HSPB7, HSPE1-MOB4, HVCN1, HYOU1, IARS1, ICA1, ICAM1, ICAM4, ICOSLG, IDH1, IDUA, IER3, IFI27, IFI35, IFI44, IFI44L, IFI6, IFIH1, IFRD1, IFT43, IGDCC4, IGFBP1, IGFBP2, IGFBP3, IGFBP6, IKBKG, IL11, IL15RA, IL18R1, IL1A, IL1B, IL20RB, IL21R, IL24, IL2RB, IL31RA, IL32, IL34, IL6, IL7, IL7R, INHA, INHBE, INO80B, INSIG1, IRAK2, IRF1, IRF7, ISCU, ISG15, ISG20, ISL2, ITGA11, ITGAD, ITGAM, ITPKA, ITPKC, JAG1, JAM2, JDP2, JPH3, JTB, JUND, KCNE4, KCNG1, KCNJ14, KCNJ2, KCNK15, KCNK3, KCNN3, KCNQ5, KCTD13, KGD4, KIAA0408, KICS2, KIF6, KIFC2, KITLG, KLC2, KLF15, KLF4, KLF5, KLHDC7B, KLHL30, KRT17, KRT34, KRT7, KRT80, KRT81, KRT86, KRTCAP2, LAMA1, LAMB3, LARP1B, LARP6, LBH, LCA5L, LCN2, LDAF1, LDLR, LGALS4, LIF, LIMCH1, LIME1, LIN7B, LINGO2, LIPC, LIPT1, LMAN1, LOC101059915, LOC102724428, LOC102724560, LOC124900467, LOC124903372, LONP1, LONRF3, LPAR5, LRRC24, LRRC49, LRRC59, LRRC73, LSM10, LSMEM1, LTB4R, LTF, LURAP1L, LY96, LYG1, LYRM1, M1AP, MACROH2A2, MADCAM1, MAFF, MAFK, MAMDC4, MANF, MAP1LC3B, MAP3K7CL, MARS1, MATN4, MBNL2, MCEE, MCF2L, MED10, MEI1, METRNL, METTL1, MFAP2, MFNG, MFSD2B, MGST1, MIA2, MICA, MICAL2, MID1IP1, MIF4GD, MINAR1, MISP3, MKNK2, MLANA, MLKL, MLPH, MMACHC, MMP1, MOCOS, MOGS, MORN4, MOV10L1, MPC1, MPV17L2, MRNIP, MROH8, MRPL52, MSLN, MSMO1, MST1, MST1R, MSTO1, MSX1, MTHFD2, MTLN, MTUS2, MUC17, MUSTN1, MVD, MXD1, MYEOV, MYH15, MYL5, MYO1G, MYOF, MYOZ3, MYPN, NADK2, NALCN, NAMPT, NANS, NAPSA, NAT16, NDUFAF2, NEBL, NECAB2, NEURL3, NEXN, NFE2L1, NFIL3, NFKB2, NFKBIA, NGEF, NGF, NIBAN1, NINJ1, NKD2, NME3, NMI, NMNAT2, NNMT, NPIPA1, NPIPA9, NPIPB12, NPIPB2, NPIPB6, NPW, NQO2, NR2E3, NRG1, NTN4, NTNG2, NUCB2, NUDT2, NUPR1, NUTM2B, OAS1, OAS2, OASL, OAZ3, OGT, OPTN, OS9, OSCAR, OSGIN1, OSTC, OTOGL, OTUD1, P2RX6, P4HA2, PABPC1L, PAGE1, PANX2, PAPPA, PAPPA2, PAQR5, PARD6A, PARM1, PARP12, PAWR, PCBP3, PCGF1, PCK2, PDE2A, PDGFB, PDGFC, PDIA2, PDP1, PEAR1, PEMT, PERM1, PET117, PFDN2, PGD, PGM3, PGRMC2, PHGDH, PHOSPHO1, PHPT1, PIERCE2, PKD2L2, PLA2G4B, PLA2G4C, PLAC8, PLAC8L1, PLCXD2, PLEKHA6, PLEKHF1, PLEKHG4B, PLEKHN1, PLIN1, PLK3, PLPP1, PLPP4, PLPP5, PLSCR1, PLTP, PLXNA2, PMAIP1, PMFBP1, PNMA5, PNPLA2, POLD4, POU2F2, PPDPF, PPIL6, PPP1R11, PPP1R14B, PPP1R15A, PPP1R16A, PPP2R5B, PRDM12, PRDX5, PREB, PRKAB2, PRKAG2, PRKCH, PRKG1, PRPH, PSAT1, PSCA, PSD, PSMB10, PSPH, PTGFR, PTGS2, PTHLH, PTPRB, PTPRH, PTPRN, PTPRR, PTRH1, PTX3, PUS1, PVR, PWWP2B, PXDC1, PYCR1, PYROXD1, QPCT, QPCTL, QRICH2, RAB20, RAB27B, RAB39B, RAB40A, RAB43, RAB5IF, RASL11A, RBAK-RBAKDN, RBCK1, RBKS, RCAN1, RELB, REX1BD, RFNG, RGPD3, RGS16, RGS2, RGS20, RGS3, RGS7, RGS8, RHBDD1, RHD, RIGI, RND1, RNF144B, RNF181, RNF185, RNF187, RNF224, ROBO4, RPP21, RPS10-NUDT3, RPS6KA2, RRAD, RSAD2, RTN4R, RWDD2A, RXFP4, S100A11, S100A2, SACK1G, SALL4, SAMD5, SARS1, SCAMP3, SCG5, SCN9A, SCNN1A, SCO2, SDC4, SDF2L1, SDK2, SDSL, SEC11C, SEC23B, SEC61A1, SEC61B, SEC61G, SEL1L, SEL1L3, SELENOM, SELENOS, SEMA3D, SEPHS2, SERP1, SERPINA1, SERPINB8, SERPIND1, SERPINE1, SERPINE2, SESN2, SEZ6L2, SGCG, SGPP2, SGTB, SH2B2, SH2D5, SH3BGR, SH3BGRL3, SH3RF3, SHB, SHMT2, SIRT5, SIX1, SLC12A8, SLC14A1, SLC15A2, SLC15A3, SLC16A12, SLC16A3, SLC16A6, SLC18A2, SLC1A5, SLC22A1, SLC22A15, SLC22A23, SLC22A4, SLC2A10, SLC2A6, SLC31A1, SLC33A1, SLC34A3, SLC35B1, SLC35E4, SLC35F2, SLC35F6, SLC37A1, SLC37A2, SLC38A1, SLC38A5, SLC38A6, SLC3A2, SLC41A2, SLC43A1, SLC44A3, SLC47A1, SLC48A1, SLC4A11, SLC50A1, SLC52A2, SLC5A11, SLC6A9, SLC7A1, SLC7A11, SLC7A5, SLFN5, SMDT1, SMIM29, SMKR1, SMPD3, SMPDL3B, SNAPC1, SPAG4, SPATA17, SPATA24, SPATA31G1, SPATA4, SPATC1, SPDYA, SPMAP2, SPRR2A, SPRR2D, SPRYD3, SPTBN5, SQLE, SQSTM1, SRPRA, SRPRB, SRXN1, SSR1, SSR3, SSR4, SSUH2, SSX2, ST6GALNAC4, STAC, STAC3, STC2, STEAP1, STEAP1B, STIM1, STIMATE-MUSTN1, STK32A, STK32C, STK40, STRA6, STT3A, STUM, STX11, STX1A, STX5, STX8, STYXL1, SUN3, SV2B, SWI5, SYBU, SYN3, SYNE1, SYNGR2, SYNGR3, SYSRN, SYT1, SYT12, SYT15B, SYT8, SYTL1, SYVN1, TAP1, TAP2, TARS1, TBC1D28, TBC1D3C, TBL1X, TBL2, TBX19, TCEA1, TCP11L2, TDO2, TEKT2, TEKTIP1, TENM4, TESK1, TEX14, TEX22, TGFB2, TGIF1, TGM2, TICAM1, TIMM44, TKTL1, TLCD2, TLR7, TM4SF19, TM6SF1, TMC1, TMC2, TMCC3, TMED9, TMEM102, TMEM134, TMEM156, TMEM158, TMEM198, TMEM205, TMEM208, TMEM232, TMEM255B, TMEM265, TMEM266, TMEM267, TMEM268, TMEM40, TMEM43, TMEM47, TMEM63C, TNF, TNFAIP2, TNFAIP3, TNFRSF10B, TNFRSF11B, TNFRSF12A, TNFRSF9, TNFSF9, TNN, TNXB, TOM1, TOX2, TPK1, TPRG1, TPRG1L, TPT1, TRADD, TRAM1, TRIB3, TRIM16, TRIM22, TRIM25, TRIM36, TRIM39-RPP21, TRIM6-TRIM34, TRIM74, TRIML2, TRMT61A, TSLIG1, TSLP, TSPAN1, TSPYL2, TTC39B, TTLL13, TTLL4, TUBE1, TXN, TXNDC11, TXNIP, TXNRD1, TYMP, UBE2L6, UBL4B, UCHL1, UCN, UFM1, ULBP2, ULK4, UNC13A, UNC13D, UNC5B, UPP1, UST, VAT1, VEGFA, VEGFC, VEGFD, VEPH1, VIL1, VIPR1, VLDLR, WARS1, WBP2, WDR25, WDR97, WFDC3, WFIKKN1, WFS1, WIPI1, WNT10B, WNT16, WNT5B, WNT9A, XAF1, XBP1, XKR4, XKR9, XPOT, XRRA1, YARS1, YDJC, YIF1A, YIF1B, YRDC, ZBTB7B, ZC3H12A, ZCWPW2, ZFAND2A, ZFHX2, ZFPL1, ZG16B, ZGLP1, ZIC1, ZIC2, ZMYND10, ZNF19, ZNF214, ZNF284, ZNF385A, ZNF404, ZNF419, ZNF433, ZNF44, ZNF442, ZNF474, ZNF511-PRAP1, ZNF524, ZNF593OS, ZNF607, ZNF843, ZNHIT2, ZP1, ZPR1, ZSCAN16
Column: JCMM-27-1806-s003.xls-TM_vs_CTR_UP-Gene_id
Caption: S3. In addition, 1681 upregulated and 2510 downregulated genes were identified under ER stress(Table **S4**)  Table S4  Click here for additional data file

Genes (1082): AARS1, ABCA3, ABCC3, ABHD14A-ACY1, ABHD16B, ABHD4, ABLIM2, ABLIM3, ACTL10, ADAP1, ADGRE2, ADGRE3, ADGRE5, ADM2, ADORA2A, ADRA1B, ADRB2, ADTRP, AFF3, AGR2, AHNAK2, AIFM2, AIMP2, AJUBA, AKNA, AKNAD1, AKR1A1, AKR1B1, AKR1B10, AKR1C1, ALDH1A2, ALDH1L2, ALDH3B1, ALG2, ALKBH7, ALOXE3, ALPK2, ALS2CL, AMDHD1, AMIGO3, AMPD3, ANGPT4, ANGPTL4, ANKFN1, ANKRD22, ANKRD24, ANKRD29, ANO10, AOC2, AOX1, APOBEC3G, APOL2, APOL3, APOL6, ARC, ARFGEF3, ARHGAP29, ARHGAP30, ARHGAP9, ARHGEF2, ARID5A, ARMC9, ARMH1, ARRDC4, ARSG, ASNS, ASPHD1, ASS1, ATF3, ATF4, ATG101, ATP1B1, ATP6V0B, ATP6V1C2, ATP6V1E2, AZIN2, B3GALT5, B4GALT1, B4GALT7, B9D1, BATF2, BBC3, BBLN, BBOF1, BCAT1, BCL11A, BEST1, BEST4, BET1, BEX2, BEX4, BHLHA15, BHLHE41, BICDL1, BIRC3, BLVRB, BMAL1, BMERB1, BMP2, BOLA2, BOLA2B, BOLA3, BRI3, BTC, BTG1, C11orf24, C11orf68, C12orf57, C18orf32, C1GALT1, C1orf50, C2CD4A, C2orf81, C9orf43, CABLES1, CACNA1H, CAMTA2, CARS1, CASZ1, CATIP, CATSPER1, CATSPERG, CATSPERH, CATSPERQ, CBS, CCDC159, CCDC17, CCDC191, CCDC30, CCDC33, CCDC62, CCDC71L, CCDC81, CCL2, CCL20, CCL5, CCN1, CCPG1, CD163L1, CD55, CD70, CDC34, CDC42EP2, CDH13, CDH15, CDK2AP2, CDK5R2, CDKN1A, CDNF, CEBPB, CEBPD, CEBPG, CECR2, CELF6, CENPS-CORT, CETN2, CFAP107, CFAP157, CFAP161, CFAP263, CFAP300, CFAP36, CFAP45, CFAP96, CH25H, CHAC1, CHCHD4, CHMP4A, CHPF, CIMAP1B, CIMIP2B, CIMIP2C, CITED1, CKMT2, CLBA1, CLCF1, CLDN1, CLDN4, CLGN, CLIC5, CLN8, CLTRN, CLU, CMKLR2, CMPK2, CNGA4, CNIH1, CNKSR1, CNOT10, CNTD1, CNTNAP2, COL15A1, COL6A2, COMMD3, COMT, COPZ2, COX7A2L, COXFA4L2, CPA4, CPAMD8, CPLANE2, CPNE7, CRELD2, CREM, CRYAB, CRYBA2, CSMD2, CSRNP1, CST7, CSTA, CTH, CTSD, CTU1, CTXN1, CXCL1, CXCL3, CXCL8, CYP19A1, CYP1A1, CYP1B1, CYP27B1, CYP2R1, CYP4F11, CYP51A1, CYSRT1, CYSTM1, DAD1, DAW1, DDIT3, DDIT4, DDX49, DDX60, DEDD2, DERL2, DERL3, DGKD, DGKG, DGKI, DHCR7, DHRS2, DHX58, DLEC1, DLX2, DMGDH, DMTN, DNAAF3, DNAAF8, DNAH5, DNAI4, DNAJB9, DNAJC1, DNAJC10, DNAJC12, DNAJC25, DNER, DNPEP, DOCK11, DPAGT1, DRAM1, DRC1, DRC8, DRC9, DUS4L, DUSP8, DYSF, EBI3, ECE2, EDEM1, EDF1, EEF1A2, EEF1E1, EFCAB6, EID3, EIF1, EIF1B, EIF2S2, EIF4EBP1, ELF3, EML5, EN2, ENO4, EPHX1, EPSTI1, EREG, ERICH2, ERLEC1, ERN1, ERO1B, ESAM, ESRRA, ETFBKMT, EXOC3L1, F2RL3, F3, F8A3, FADS3, FAM167A, FAM174A, FAM20A, FAM219A, FAM227A, FAM47E-STBD1, FANK1, FBLIM1, FBLN2, FBXO10, FBXO16, FHL2, FICD, FILIP1, FITM1, FKBP11, FKBP2, FLRT1, FLRT2, FLYWCH1, FMOD, FNDC4, FOXC1, FOXC2, FOXF1, FOXH1, FOXL1, FSTL3, FTH1, FTL, FTSJ1, FUT1, FUT2, GABARAPL1, GABRG1, GABRR2, GADD45A, GADD45B, GALNT12, GARIN5A, GATA3, GATA6, GBE1, GCA, GCH1, GCKR, GCLM, GCNA, GDF15, GFI1B, GFPT1, GFPT2, GFRA3, GGT1, GHITM, GIPC2, GJD3, GLIPR1L2, GLIS2, GLRX, GLRX2, GMPPA, GNG4, GOT1, GPC1, GPR108, GPR176, GPR179, GPT2, GRB10, GSDMB, GSDME, GTPBP2, H2BC26, H4C15, HAX1, HCLS1, HDAC9, HEBP2, HECW1, HEMK1, HERPUD1, HES7, HHIPL1, HID1, HIF1A, HINT2, HKDC1, HLCS, HM13, HMGA2, HMGCS1, HOXB9, HOXD12, HPCAL1, HRCT1, HSD17B7, HSF4, HSP90B1, HSPA13, HSPA5, HSPA9, HSPB7, HSPE1-MOB4, HVCN1, HYOU1, IARS1, ICA1, ICAM1, ICAM4, ICOSLG, IDH1, IDUA, IER3, IFI27, IFI35, IFI44, IFI44L, IFI6, IFIH1, IFRD1, IFT43, IGDCC4, IGFBP1, IGFBP2, IGFBP3, IGFBP6, IGSF9B, IKBKG, IL11, IL15RA, IL18R1, IL1A, IL1B, IL20RB, IL21R, IL24, IL2RB, IL31RA, IL32, IL34, IL6, IL7, IL7R, INHA, INHBE, INO80B, INSIG1, IRAK2, IRF1, IRF7, ISCU, ISG15, ISG20, ISL2, ITGA11, ITGAD, ITGAM, ITPKA, ITPKC, JAG1, JAM2, JDP2, JPH3, JTB, JUND, KCNE4, KCNG1, KCNJ14, KCNJ2, KCNK15, KCNK3, KCNN3, KCNQ5, KCTD13, KGD4, KIAA0408, KICS2, KIF6, KIFC2, KITLG, KLC2, KLF15, KLF4, KLF5, KLHDC7B, KLHL30, KRT17, KRT34, KRT7, KRT80, KRT81, KRT86, KRTCAP2, LAMA1, LAMB3, LARP1B, LARP6, LBH, LCA5L, LCN2, LDAF1, LDLR, LGALS4, LIF, LIMCH1, LIME1, LIN7B, LINGO2, LIPC, LIPT1, LMAN1, LONP1, LONRF3, LPAR5, LRRC24, LRRC49, LRRC59, LRRC73, LSM10, LSMEM1, LTB4R, LTF, LURAP1L, LY96, LYG1, LYRM1, M1AP, MACROH2A2, MADCAM1, MAFF, MAFK, MAMDC4, MANF, MAP1LC3B, MAP3K7CL, MATN4, MBNL2, MCEE, MCF2L, MED10, MEF2B, MEI1, METRNL, METTL1, MFAP2, MFNG, MFSD2B, MGST1, MIA2, MICA, MICAL2, MID1IP1, MIF4GD, MINAR1, MISP3, MKNK2, MLANA, MLKL, MLPH, MMACHC, MMP1, MOCOS, MOGS, MORN4, MOV10L1, MPC1, MPV17L2, MRNIP, MROH8, MRPL52, MSLN, MSMO1, MST1, MST1R, MSTO1, MSX1, MTHFD2, MTLN, MTUS2, MUC17, MUSTN1, MVD, MXD1, MYEOV, MYH15, MYL5, MYO1G, MYOF, MYOZ3, MYPN, NADK2, NALCN, NAMPT, NANS, NAPSA, NAT16, NDUFAF2, NEBL, NECAB2, NEURL3, NEXN, NFE2L1, NFIL3, NFKB2, NFKBIA, NGEF, NGF, NIBAN1, NINJ1, NKD2, NME3, NMI, NMNAT2, NNMT, NPIPA1, NPIPB12, NPIPB2, NPIPB3, NPIPB6, NPW, NQO2, NR2E3, NRG1, NTN4, NTNG2, NUCB2, NUDT2, NUPR1, NUTM2B, OAS1, OAS2, OASL, OAZ3, OGT, OPTN, OS9, OSCAR, OSGIN1, OSTC, OTOGL, OTUD1, P2RX6, P4HA2, PABPC1L, PAGE1, PAK6, PANX2, PAPPA, PAPPA2, PAQR5, PARD6A, PARM1, PARP12, PAWR, PCBP3, PCGF1, PCK2, PDE2A, PDGFB, PDGFC, PDIA2, PDP1, PEAR1, PEMT, PERM1, PET117, PFDN2, PGD, PGM3, PGRMC2, PHGDH, PHOSPHO1, PHPT1, PIERCE2, PKD2L2, PLA2G4B, PLA2G4C, PLAC8, PLAC8L1, PLCXD2, PLEKHA6, PLEKHF1, PLEKHG4B, PLEKHN1, PLIN1, PLK3, PLPP1, PLPP4, PLPP5, PLSCR1, PLTP, PLXNA2, PMAIP1, PMFBP1, PNMA5, PNPLA2, POLD4, POLR2J2, POU2F2, PPDPF, PPIL6, PPP1R11, PPP1R14B, PPP1R15A, PPP1R16A, PPP2R5B, PRDM12, PRDX5, PREB, PRKAB2, PRKAG2, PRKCH, PRKG1, PRPH, PSAT1, PSCA, PSD, PSMB10, PSPH, PTGFR, PTGS2, PTHLH, PTPRB, PTPRH, PTPRN, PTPRR, PTRH1, PTX3, PUS1, PVR, PWWP2B, PXDC1, PYCR1, PYROXD1, QPCT, QPCTL, QRICH2, RAB20, RAB27B, RAB39B, RAB40A, RAB43, RAB5IF, RASL11A, RBAK-RBAKDN, RBCK1, RBKS, RCAN1, RELB, REX1BD, RFNG, RGPD3, RGS16, RGS2, RGS20, RGS3, RGS7, RGS8, RHBDD1, RHD, RIGI, RND1, RNF144B, RNF181, RNF185, RNF187, RNF224, ROBO4, RPP21, RPS10-NUDT3, RPS6KA2, RRAD, RSAD2, RTN4R, RWDD2A, RXFP4, S100A11, S100A2, SACK1G, SALL4, SAMD5, SCAMP3, SCG5, SCN9A, SCNN1A, SCO2, SDC4, SDF2L1, SDHD, SDK2, SDSL, SEC11C, SEC23B, SEC61A1, SEC61B, SEC61G, SEL1L, SEL1L3, SELENOM, SELENOS, SEMA3D, SEPHS2, SERP1, SERPINA1, SERPINB8, SERPIND1, SERPINE1, SERPINE2, SESN2, SEZ6L2, SGCG, SGPP2, SGTB, SH2B2, SH2D5, SH3BGR, SH3BGRL3, SH3RF3, SHB, SHMT2, SIRT5, SIX1, SLC12A8, SLC14A1, SLC15A2, SLC15A3, SLC16A12, SLC16A3, SLC16A6, SLC18A2, SLC1A5, SLC22A1, SLC22A15, SLC22A23, SLC22A4, SLC2A10, SLC2A6, SLC31A1, SLC33A1, SLC34A3, SLC35B1, SLC35E4, SLC35F2, SLC35F6, SLC37A1, SLC37A2, SLC38A1, SLC38A5, SLC38A6, SLC3A2, SLC41A2, SLC43A1, SLC44A3, SLC47A1, SLC48A1, SLC4A11, SLC50A1, SLC52A2, SLC5A11, SLC6A9, SLC7A1, SLC7A11, SLC7A5, SLFN5, SMDT1, SMIM29, SMKR1, SMPD3, SMPDL3B, SNAPC1, SOD2, SPAG4, SPATA17, SPATA24, SPATA31G1, SPATA4, SPATC1, SPDYA, SPMAP2, SPRR2A, SPRR2D, SPRYD3, SPTBN5, SQLE, SQSTM1, SRPRA, SRPRB, SRXN1, SSR1, SSR3, SSR4, SSUH2, SSX2, ST6GALNAC4, STAC, STAC3, STC2, STEAP1, STEAP1B, STIM1, STIMATE-MUSTN1, STK32A, STK32C, STK40, STRA6, STT3A, STUM, STX11, STX1A, STX5, STX8, STYXL1, SUN3, SV2B, SWI5, SYBU, SYN3, SYNE1, SYNGR2, SYNGR3, SYT1, SYT12, SYT8, SYTL1, SYVN1, TAP1, TAP2, TARS1, TBC1D28, TBC1D3C, TBL1X, TBL2, TBX19, TCEA1, TCP11L2, TDO2, TEKT2, TEKTIP1, TENM4, TESK1, TEX14, TEX22, TGFB2, TGIF1, TGM2, TICAM1, TIMM44, TKTL1, TLCD2, TLR7, TM4SF19, TM6SF1, TMC1, TMC2, TMCC3, TMED9, TMEM102, TMEM134, TMEM156, TMEM158, TMEM198, TMEM205, TMEM208, TMEM232, TMEM255B, TMEM265, TMEM266, TMEM267, TMEM268, TMEM40, TMEM43, TMEM47, TMEM63C, TNF, TNFAIP2, TNFAIP3, TNFRSF10B, TNFRSF11B, TNFRSF12A, TNFRSF9, TNFSF9, TNN, TNXB, TOM1, TOX2, TPK1, TPRG1, TPRG1L, TPT1, TRADD, TRAM1, TRIB3, TRIM16, TRIM22, TRIM25, TRIM36, TRIM39-RPP21, TRIM6-TRIM34, TRIM74, TRIML2, TRMT61A, TSLIG1, TSLP, TSPAN1, TSPYL2, TTC39B, TTLL13, TTLL4, TUBE1, TXN, TXNDC11, TXNIP, TXNRD1, TYMP, UBE2L6, UBL4B, UCHL1, UCN, UFM1, ULBP2, ULK4, UNC13A, UNC13D, UNC5B, UPP1, UST, VAT1, VEGFA, VEGFC, VEGFD, VEPH1, VIL1, VIPR1, VLDLR, WARS1, WBP2, WDR25, WDR97, WFDC3, WFIKKN1, WFS1, WIPI1, WNT10B, WNT16, WNT5B, WNT9A, XAF1, XBP1, XKR4, XKR9, XPOT, XRRA1, YARS1, YDJC, YIF1A, YIF1B, YRDC, ZBTB7B, ZC3H12A, ZCWPW2, ZFAND2A, ZFHX2, ZFPL1, ZG16B, ZGLP1, ZIC1, ZIC2, ZMYND10, ZNF19, ZNF214, ZNF284, ZNF385A, ZNF404, ZNF419, ZNF433, ZNF44, ZNF442, ZNF474, ZNF524, ZNF607, ZNF843, ZNHIT2, ZP1, ZPR1, ZSCAN16
Column: JCMM-27-1806-s003.xls-TM_vs_CTR_UP-Gene_name
Caption: S3. In addition, 1681 upregulated and 2510 downregulated genes were identified under ER stress(Table **S4**)  Table S4  Click here for additional data file

Paper: PMC10315853 (part 1 of 3)
